Source: Rummagene, which extracts columns of genes from supplementary tables. Genes are given as human symbols even where the study used another organism, and not in the table's order.

Genes (10): ATP5PF, F10, F11, F12, F2, F3, F5, F7, F8, F9
Column: 13346_2024_Article_1611.nxml-Table_4-F

Paper: PMC11683024
